Source: Rummagene, which extracts columns of genes from supplementary tables. Genes are given as human symbols even where the study used another organism, and not in the table's order.

Genes (5): AQP1, MCAT, ELANE, CASP4, GNE
Column: 12915_2023_1626_MOESM1_ESM.xlsx-Sheet2-State
Caption: In total, 200 venom samples were collected from nine states (Fig. **1**)  Additional file 1: Table S1. Venom Sample Information. Collection information for all individuals included in study

Paper: PMC10246093
